Paper: PMC5775224
Source: Rummagene, which extracts columns of genes from supplementary tables. Genes are given as human symbols even where the study used another organism, and not in the table's order.

Column: fnins-11-00749.nxml--Lead
Caption: Table **1**  Selected biomarkers during the classification stepC4T6T4P4P3F8Fp1Fp2FzC3F3O1
Genes (7): C3, C4A, CD1A, CD4, F3, F8, SLC10A4
